Gene lists read by software from the paper's tables and supplementary files (Rummagene). Names were converted to human gene symbols, whatever the organism studied; row order is not kept.

Genes (19): CXCR3, TBX21, JAK1, SOCS3, CCR5, IL17A, RUNX1, CTLA4, IL6, BATF, IL2, CD44, CD69, CCR6, IL27, TNFRSF18, IL10, JAK2, GAPDH
Column: 13311_2020_957_MOESM1_ESM.docx-1-GENE
Caption: weeks according to the manufacturer’s scoring guidelines after immunization with the MOG35–55/CFA emulsion (Table **1**)  (DOCX 18 kb)

Paper: PMC8116467
